Gene lists read by software from the paper's tables and supplementary files (Rummagene). Names were converted to human gene symbols, whatever the organism studied; row order is not kept.

Genes (8): CBFA2T2, DNMT3A, DNMT3B, GAPDH, NANOG, POU5F1, PRDM14, SOX2
Column: 12885_2024_12424_MOESM1_ESM.docx-0-Gene

Genes (146): ABCC4, ACVR1B, ADAM15, ADNP, AKAP8L, AKIP1, AKR7A2, ANGEL1, ARFGAP1, ARID1A, ARID3A, ASXL1, ATG4B, ATP9A, BAZ2A, BCAM, BCL2A1, BCORL1, BMF, BRD1, BRD8, CAPZB, CARD11, CELF1, CHD6, CHD7, COX19, CSAD, CSPP1, CSRNP2, CYTH2, DCP1A, DDX23, DDX27, DIDO1, DNMT3A, DNMT3B, DPM1, EDC3, EPDR1, ERBB3, ERN1, ETNK2, FADS1, FADS2, FRAS1, GARRE1, GATC, GBP3, GDPD5, GGA3, GNAS, GRB10, GSPT2, GUCA2A, HADH, HAUS5, HMOX2, HNF1B, HPN, IGF2BP1, IGF2BP2, INPP5E, KANSL2, KANSL3, KAT14, KLHDC2, KMT2B, KMT2D, KMT5C, LAMA5, LGR5, LMNA, LRRN1, MDN1, MOCS3, MORC2, MZF1, NBL1, NCOA3, NCOA5, NEO1, NINL, PAN2, PARP6, PATJ, PCDHB5, PCMTD2, PDZK1, PFAS, PHACTR4, PIGZ, PLAGL2, PLXNB1, PMVK, POFUT1, POLE, POU2F1, PPM1H, PPP6R2, RALGAPB, RHOC, RNF114, SALL4, SCAF4, SENP5, SESN1, SETDB1, SH3BGRL3, SIN3A, SLC11A2, SLC25A36, SLC43A2, SMARCD1, SOAT2, STK36, SVIP, SYNE4, TP53INP1, TRIM24, TRIM44, TROAP, TTR, TUBGCP6, TULP4, UBAP2L, UCKL1, UQCC1, URAD, USP24, USP36, VPS4B, WIPF3, ZBED4, ZBTB10, ZBTB12, ZDHHC8, ZMYND8, ZNF217, ZNF335, ZNF552, ZNF587, ZNF629, ZNF764, ZNF875, ZSWIM1
Column: 12885_2024_12424_MOESM1_ESM.docx-1-GeneID

Paper: PMC11151633
